Gene lists read by software from the paper's tables and supplementary files (Rummagene). Names were converted to human gene symbols, whatever the organism studied; row order is not kept.

Genes (8): CYP11A1, UGT2B4, GAPDH, ABCC1, CYP1A1, CYP19A1, CYP1A2, UGT2B17
Column: ijerph-11-09660.pdf-0-Unnamed_0

Paper: PMC4199042
